Paper: PMC8384175 (part 11 of 12)
Source: Rummagene, which extracts columns of genes from supplementary tables. Genes are given as human symbols even where the study used another organism, and not in the table's order.

Column: pcbi.1009224.s006.xlsx-LIHC-Unnamed_8
Caption: Selected samples and features.(XLSX)  Click here for additional data file
Genes (2030): AACS AARD AASDHPPT ABCA7 ABCB10 ABCB9 ABCD1 ABCG2 ABCG4 ABHD17A ABLIM1 ABR ABRAXAS1 ABRAXAS2 ACAA2 ACAD8 ACADSB ACADVL ACAP1 ACAP3 ACAT1 ACKR3 ACOT7 ACRV1 ACSL5 ACTA1 ACTL8 ACTN2 ACTRT2 ADAM12 ADAM8 ADAMTS15 ADAMTS17 ADAMTS2 ADAMTS3 ADAMTS8 ADAMTSL5 ADAT3 ADCY8 ADD3 ADGRA1 ADGRB2 ADGRD1 ADNP2 ADRA2A ADRB1 ADSS1 ADSS2 ADTRP AFAP1L2 AFF1 AFM AFP AGAP1 AGRN AGT AGXT AHCTF1 AHDC1 AHNAK2 AIPL1 AJAP1 AK7 AKAP8 AKAP8L AKR7A2 AKR7A3 AKT1 AKT3 ALB ALDH1A3 ALDH4A1 ALG9 ALKBH8 ALOX12 ALOX12B ALOX15 ALOX15B ALOXE3 ALPK2 ALPL AMBN AMH AMN AMTN ANKFY1 ANKK1 ANKLE2 ANKMY1 ANKRD17 ANKRD24 ANKRD65 ANKRD9 ANO7 ANTXR2 ANXA13 ANXA3 AP3D1 APBA3 APC2 APLP2 APOA1 APOA4 APOA5 APOC3 AQP12A AQP12B ARCN1 AREG ARHGAP20 ARHGAP24 ARHGAP32 ARHGAP4 ARHGAP45 ARHGEF10L ARHGEF12 ARHGEF15 ARHGEF16 ARID1A ARID3A ARID4B ARK2C ARK2N ARL4C ARL6IP4 ARMS2 ARRB2 ARRDC5 ART3 ARV1 ASAP1 ASAP3 ASB1 ASB18 ASB7 ASGR1 ASGR2 ASPA ASPG ATAD2 ATAD3A ATAD3B ATAD3C ATCAY ATE1 ATG2B ATG4B ATM ATOH1 ATP13A2 ATP1B2 ATP2A3 ATP2B3 ATP5F1A ATP5F1D ATP5IF1 ATP5MG ATP5MJ ATP6AP1 ATP6V0A2 ATP8B1 ATP8B3 ATP9B ATRNL1 AUNIP AURKAIP1 AURKB AVPR2 AZU1 B3GALNT2 B3GALT6 B3GAT1 B3GNT4 BACC1 BACE1 BAG3 BAG5 BARX2 BBIP1 BCAP31 BCCIP BCL11B BCL2 BCL6B BCL7A BCL9L BCO2 BDKRB1 BDKRB2 BEGAIN BGN BHLHA9 BIVM BLID BLOC1S5 BMP2K BMP3 BMP6 BNIP3 BOD1L2 BOK BORCS6 BPHL BRCC3 BRD4 BRF1 BRI3BP BSDC1 BSG BSX BTBD16 BTBD2 BTBD6 BTC BTG4 BUB3 BUD13 C10orf120 C10orf88 C10orf90 C11orf52 C11orf65 C11orf71 C11orf87 C14orf132 C14orf180 C17orf100 C17orf107 C18orf32 C18orf54 C18orf63 C19orf25 C1QA C1QB C1QBP C1QC C1QTNF12 C1QTNF5 C1orf159 C1orf174 C1orf198 C2CD2L C2CD4C C4orf36 C6orf120 C6orf52 C8orf76 CABS1 CACTIN CACUL1 CADM1 CAGE1 CALML6 CALY CAMK2N1 CAMKK1 CAMTA2 CAPN10 CAPN9 CAPZA2 CAPZB CARD16 CARD18 CASP1 CASP3 CASP4 CASP5 CASP7 CATSPER4 CATSPERE CBARP CBL CBLN2 CCBE1 CCDC102B CCDC15 CCDC158 CCDC172 CCDC27 CCDC28B CCDC42 CCDC62 CCDC68 CCDC85C CCDC92 CCN4 CCND1 CCNG2 CCNI CCNK CCNL2 CCNQ CCSAP CCSER1 CD164L2 CD226 CD3D CD3E CD3G CD52 CD68 CD83 CDA CDC34 CDC42 CDC42BPB CDCA4 CDH19 CDH20 CDH7 CDK11A CDK11B CDK2AP1 CDKL2 CDKN2A CDON CDS1 CDYL CEBPA CELA3A CELA3B CELF5 CENATAC CENPC CEP104 CEP164 CEP170 CEP170B CEP85 CERS3 CETN2 CFAP299 CFAP68 CFD CHAF1A CHD3 CHD5 CHEK1 CHFR CHML CHRM3 CHRNB1 CHRNE CHST15 CHSY1 CIMAP1D CINP CIRBP CKB CLBA1 CLDN25 CLDN7 CLEC10A CLIC2 CLIC4 CLIP1 CLMN CLMP CLRN3 CLUH CLYBL CMC4 CNDP1 CNDP2 CNKSR1 CNN2 CNOT6L CNR2 CNST CNTROB COA6 COA8 COG2 COL14A1 COL16A1 COL17A1 COL22A1 COL6A3 COLEC10 COPS4 COPS8 COPS9 COQ2 COX18 COX20 CPLX4 CPXM2 CREB3L3 CRIP1 CRIP2 CRK CROCC CRTAM CRYAB CRYBG2 CSAG1 CSAG2 CSAG3 CSMD3 CSN1S1 CSN2 CSN3 CSNK1G2 CTAG1A CTAG1B CTAG2 CTBP2 CTC1 CTDNEP1 CTDP1 CTIF CTNS CTSS CUL5 CUZD1 CWF19L2 CXCL1 CXCL10 CXCL11 CXCL13 CXCL16 CXCL2 CXCL3 CXCL5 CXCL6 CXCL9 CXCR5 CXXC1 CYB5A CYB5D1 CYB5D2 CYP2E1 CYP46A1 CYRIB D2HGDH DAPK3 DAZAP1 DCC DCDC2B DCK DCLRE1A DCPS DCUN1D5 DDI1 DDOST DDX10 DDX25 DDX51 DDX55 DDX6 DEGS2 DENND10 DENR DEPTOR DERL1 DERL2 DESI2 DFFB DHDDS DHRS7C DHX32 DHX33 DHX37 DIABLO DICER1 DIO3 DIPK1C DIRAS1 DISC1 DIXDC1 DKC1 DLAT DLG2 DLG4 DLK1 DMBT1 DMP1 DNAAF11 DNAH10 DNAH2 DNAJC11 DNAJC8 DNASE1L1 DOC2B DOCK1 DOCK9 DOHH DOK6 DOT1L DPAGT1 DPH1 DPP9 DPYSL4 DRC11 DRC12 DRC8 DRD2 DSCAML1 DSCC1 DSEL DSP DSPP DTYMK DUSP22 DUSP28 DUSP5 DUSP9 DVL1 DVL2 DYM DYNAP DYNC1H1 DYNC2H1 DYNLT2 E2F2 EBF3 EBI3 ECE1 ECHS1 ECI2 EDARADD EDN1 EEF1AKMT2 EEF1E1 EEF2 EFNA2 EFNB3 EFR3A EGLN1 EI24 EIF2B1 EIF3A EIF3H EIF3I EIF4A1 EIF4G3 EIF5 EIF5A ELAC1 ELANE ELMOD1 ELOA ELOA2 ELOVL2 ELP5 EMC1 EMC6 EMD EML1 EMX2 ENAM ENO3 ENO4 ENOPH1 ENPP2 EP400 EPB41 EPG5 EPGN EPHA8 EPHB2 ERCC5 EREG ERFE ERO1B ESAM ESPN ESPNL ETS1 EVL EXO1 EXOC2 EXOC3L4 EXOC8 EXPH5 EXT1 EXTL1 EYA3 F13A1 F8 F8A1 F8A2 F8A3 FAAP20 FABP3 FAM110D FAM135B FAM13A FAM167B FAM174C FAM204A FAM217A FAM229A FAM24A FAM24B FAM3A FAM43B FAM47E FAM50A FAM50B FAM53B FAM76A FAM89A FAM91A1 FANK1 FARP1 FARP2 FARS2 FBRSL1 FBXO15 FBXO32 FBXO39 FCN3 FDCSP FDX1 FDXACB1 FECH FEM1A FER1L6 FEZ1 FGF11 FGF14 FGF22 FGF5 FGFR2 FGR FH FHIP2A FLI1 FLNA FMN2 FNDC10 FOXC1 FOXF2 FOXI2 FOXP1 FOXQ1 FOXR1 FOXRED1 FRAS1 FRG2B FSAF1 FSD1 FSTL3 FUCA1 FUNDC2 FUOM FXR2 FXYD2 FXYD6 FYRD1 FZD10 FZR1 G3BP2 G6PD GAB3 GABARAP GABRD GABRQ GADD45B GAL3ST2 GALE GALNT2 GALNT9 GALR1 GAMT GAS7 GBX2 GC GCM2 GCNT2 GCSAML GDI1 GEMIN4 GFOD1 GFRA1 GGACT GGPS1 GGT6 GIPC3 GK2 GLB1L2 GLB1L3 GLOD4 GLP2R GLRX3 GLRX5 GLT1D1 GLTPD2 GMDS GMEB1 GNA11 GNA15 GNB1 GNG4 GNG7 GNPAT GNRHR GOLGA3 GOLPH3L GP1BA GPAM GPATCH3 GPC1 GPHN GPN2 GPR132 GPR137B GPR153 GPR18 GPR183 GPR26 GPR3 GPR35 GPRIN3 GPS2 GPX4 GRAMD1B GREM2 GRHL3 GRIA4 GRID2 GRIK4 GRIN3B GRK5 GRP GRSF1 GSC GSDMC GSKIP GSTO1 GSTO2 GTF2H3 GUCY1A2 GUCY2D GZMM H2AB1 H2AB2 H2AB3 H2AX HABP2 HAS2 HASPIN HAUS1 HAUS7 HCAR1 HCAR2 HCAR3 HCFC1 HCN2 HCRTR1 HDAC1 HDAC4 HDGFL2 HDHD2 HDLBP HEATR1 HELQ HEPACAM HEPN1 HERC3 HERC5 HERC6 HES2 HES3 HES4 HES5 HES6 HES7 HHIPL1 HHLA1 HIC1 HINFP HIP1R HIVEP1 HMBS HMG20B HMGCL HMGN2 HMSD HMX2 HMX3 HNRNPD HNRNPDL HNRNPR HNRNPU HOATZ HORMAD1 HP1BP3 HPGDS HPSE HSBP1L1 HSD17B11 HSD17B13 HSP90AA1 HSPA12A HSPA8 HSPB2 HSPG2 HTN1 HTN3 HTR1D HTR3A HTR3B HTR6 HTRA1 HUS1B HYLS1 HYOU1 IBSP ICMT ID3 IDH3G IER3IP1 IFFO2 IFI6 IFNLR1 IFT46 IFT54 IGSF21 IGSF9B IKBKG IKZF5 IL10RA IL18 IL22RA1 IL31 ILKAP INCA1 INF2 ING5 INPP5A INPP5F INPP5K INSYN2A INTS11 IPO5 IQCC IRAK1 IRF2 IRF2BP2 IRF4 ISG15 ITGAE ITGBL1 ITPRIP IZUMO4 JAG2 JAKMIP3 JAM3 JAML JCHAIN JHY JSRP1 KATNAL2 KBTBD3 KCNAB2 KCNAB3 KCNG2 KCNJ1 KCNJ5 KCNK1 KCNK18 KCNQ3 KCTD11 KDM1A KDM4B KDM6B KDSR KHDRBS1 KHDRBS3 KIAA0753 KIF17 KIF1A KIF1C KIF26A KIF26B KIRREL3 KISS1R KLB KLC1 KLF16 KLHDC7A KLHL17 KLHL21 KLHL30 KLHL38 KLHL8 KLLN KMO KMT2A KMT5A KNDC1 KNTC1 KPNA6 KRABD2 L1CAM LACTBL1 LAGE3 LAPTM5 LAYN LCK LDLRAD2 LDLRAP1 LGALS8 LHPP LIAS LIAT1 LIN28A LIN54 LINGO3 LINS1 LIPG LMAN1 LMNB2 LOXHD1 LPAR6 LRATD2 LRCOL1 LRG1 LRP1B LRRC27 LRRC43 LRRC47 LRRFIP1 LRRK1 LRTM3 LSM7 LTO1 LUZP1 LY86 LYPD8 LYPLA2 LYRM4 LYSMD4 LYST MAB21L4 MACO1 MADCAM1 MAGEA1 MAGEA12 MAGEA2 MAGEA2B MAGEA3 MAGEA6 MAK MAL2 MALT1 MAN1C1 MAP10 MAP1LC3C MAP2K2 MAP3K21 MAP3K6 MAPK10 MAPK4 MARCKSL1 MARK3 MATK MATN1 MBD1 MBD2 MBD3 MBP MC4R MCAM MCMBP MCUR1 ME2 MECP2 MECR MED11 MED16 MED18 MED30 MED31 MEF2A MEGF6 MEPE MET METTL16 METTL21C MEX3C MEX3D MFAP2 MFRP MFSD12 MFSD6L MGMT MIB2 MICOS10 MIDN MIER2 MINK1 MIS12 MISP MKI67 MKNK2 MLPH MLXIP MMEL1 MMP17 MMP21 MMP23B MMRN1 MNT MOB1B MOB3A MOK MORN1 MPDU1 MPHOSPH9 MPND MPP1 MPZL2 MPZL3 MRM3 MRO MRPL1 MRPL13 MRPL20 MRPL54 MRPS18C MRTO4 MSANTD2 MSANTD4 MT1HL1 MTA1 MTBP MTCP1 MTFR1L MTG1 MTHFD2L MTR MTRFR MTSS1 MUC7 MUL1 MXI1 MXRA8 MYBBP1A MYC MYH10 MYH13 MYH8 MYLK4 MYO1C MYO5B MYOM3 NAA10 NAA11 NAAA NADK NALCN NANOS1 NAP1L5 NARS1 NBL1 NBPF1 NBPF3 NCAM1 NCAPD3 NCBP3 NCLN NCMAP NCOR1 NCOR2 NDEL1 NDRG1 NDUFA10 NDUFAF8 NDUFB9 NDUFS7 NECTIN1 NEDD4L NEDD9 NETO1 NEU4 NEURL4 NFATC1 NFIC NFRKB NHERF4 NHLRC2 NHSL3 NID1 NIPAL3 NKAIN1 NKAPD1 NKD2 NLGN2 NLRP1 NLRP3 NLRX1 NMRK2 NNMT NOC2L NOC4L NOL7 NOL9 NPAT NPFFR2 NPHP4 NPS NQO2 NR0B2 NRAP NRG1 NRGN NRN1 NSDHL NSMCE2 NSMCE4A NTAQ1 NTM NTN1 NTPCR NUDC NUDT14 NUDT9 NUP133 NUP54 NUP88 NXN NXPE1 NXPE2 NXPE4 OAF OAT OAZ1 OC90 ODAM ODAPH ODF4 OGFOD2 ONECUT2 ONECUT3 OPCML OPN1LW OPN1MW OPN1MW2 OPN3 OPRD1 OPRPN OR10D3 OR10G4 OR10G7 OR10G8 OR10G9 OR10S1 OR11L1 OR13G1 OR14A16 OR14A2 OR14C36 OR14I1 OR14K1 OR1A1 OR1A2 OR1C1 OR1D2 OR1D5 OR1E1 OR1E2 OR1G1 OR2AJ1 OR2AK2 OR2B11 OR2C3 OR2G2 OR2G3 OR2G6 OR2L13 OR2L2 OR2L3 OR2L5 OR2M2 OR2M3 OR2M4 OR2M5 OR2M7 OR2T1 OR2T10 OR2T12 OR2T2 OR2T27 OR2T29 OR2T3 OR2T33 OR2T34 OR2T35 OR2T4 OR2T5 OR2T6 OR2T8 OR2W3 OR3A1 OR3A2 OR3A3 OR4D5 OR4F15 OR4F17 OR4F5 OR4F6 OR6B2 OR6B3 OR6F1 OR6M1 OR6T1 OR6X1 OR8A1 OR8B12 OR8B4 OR8B8 OR8D1 OR8D4 OTOS OTUD3 OVCA2 P2RX1 P2RX2 P2RX5 PACS2 PADI1 PADI2 PADI3 PADI4 PADI6 PAFAH1B1 PAFAH1B2 PAFAH2 PAK1IP1 PALM PANK4 PANX3 PAOX PAPOLA PAQR3 PAQR7 PARD6G PARM1 PASK PATE1 PATE2 PATE3 PATE4 PAX7 PCCA PCNX2 PCSK4 PCSK6 PCSK7 PDCD1 PDCD4 PDGFD PDIK1L PDZD4 PDZD8 PEAK3 PEF1 PELP1 PER1 PER2 PEX10 PF4 PF4V1 PFAS PFN1 PGAM5 PGBD2 PGBD5 PGLYRP2 PHACTR1 PHACTR4 PHF10 PHF13 PHF20L1 PHF23 PHLDB1 PHLPP1 PIAS2 PIAS4 PIGN PIGV PIGY PIH1D2 PIK3R5 PIK3R6 PIMREG PINK1 PIP5K1C PITHD1 PITPNA PITPNM2 PIWIL1 PKD2 PKNOX2 PLA2G2A PLA2G2C PLA2G2D PLA2G2E PLA2G2F PLA2G5 PLAC8 PLCH2 PLD2 PLD4 PLD5 PLEKHA1 PLEKHG5 PLEKHJ1 PLEKHN1 PLEKHS1 PLIN3 PLIN4 PLIN5 PLK5 PLPP2 PLPP4 PLPPR3 PLXNA3 PLXNB3 PMAIP1 PNCK PNLIP PNLIPRP1 PNLIPRP3 PNMA3 PNMA5 PNMA6A PNRC2 POGLUT2 POGLUT3 POLE POLI POLR2A POLR2E POLRMT POU2AF1 POU2AF2 POU2F3 POU5F1B PPBP PPEF2 PPM1K PPP1R13B PPP1R3G PPP1R7 PPP1R8 PPP2R1B PPP2R2D PPP2R5C PRAP1 PRDM10 PRDM16 PRDM8 PRDX3 PRKCZ PRKG2 PRLH PRLHR PRP4K PRPF8 PRR21 PRSS57 PRTN3 PRXL2B PSMB6 PSMG4 PSTK PSTPIP2 PTAFR PTBP1 PTEN PTGR3 PTP4A2 PTPN13 PTPRE PTPRS PTPRU PTS PUM1 PUS1 PUS3 PUSL1 PWWP2B PXDC1 PXMP2 PYURF R3HDM4 RAB11FIP2 RAB17 RAB27B RAB39A RAB39B RAB42 RAB4A RABEP1 RAD21 RAMP1 RAN RANBP9 RANGRF RAP1GAP RAP1GAP2 RASAL3 RASGEF1B RASSF6 RAX RAX2 RB1 RBBP4 RBFA RBM20 RBM34 RBM44 RBM7 RCAN3 RCC1 RCC2 RCHY1 RCOR1 RCVRN RD3L RDX REEP6 RELCH RENBP RER1 REXO1 REXO2 RFC1 RFLNA RFLNB RGS10 RGS7 RHCE RHD RHOU RILP RILPL1 RILPL2 RIMBP2 RIOK1 RIPK1 RNASEK RNF113B RNF126 RNF139 RNF152 RNF167 RNF182 RNF186 RNF207 RNF214 RNF222 RNF223 RNF26 RNPEPL1 ROBO3 ROBO4 RPA1 RPA2 RPAIN RPH3AL RPL10 RPL11 RPL17 RPL22 RPL26 RPL9 RPP40 RPS15 RPS25 RPS6KA1 RPUSD4 RREB1 RSRC2 RTL1 RTN4RL1 RTTN RUFY3 RUNX3 RYR2 S1PR4 SACK1A SALL3 SAMD11 SAMD12 SAT2 SBNO1 SBNO2 SC5D SCAMP4 SCARB1 SCARB2 SCARF1 SCCPDH SCD5 SCIMP SCLY SCN2B SCN3B SCN4B SCNN1D SDAD1 SDC3 SDCCAG8 SDF4 SDHB SDHD SEC11C SEC23IP SEC31A SELENON SELENOS SEMA6B SENP3 SERINC2 SERPINB1 SERPINB10 SERPINB11 SERPINB12 SERPINB13 SERPINB2 SERPINB3 SERPINB4 SERPINB5 SERPINB6 SERPINB7 SERPINB8 SERPINB9 SERPINF1 SERPINF2 SESN2 SETBP1 SETD3 SF3A2 SFN SFR1 SFSWAP SFXN4 SGSM2 SGTA SH2D5 SH3BGRL3 SH3BP4 SH3BP5L SH3GL1 SHBG SHC2 SHD SHOC2 SHPK SHROOM3 SHTN1 SIAE SIDT2 SIGLEC15 SIK2 SIK3 SIPA1L2 SIRAL1 SIRT5 SIRT6 SIVA1 SKA1 SKI SKOR2 SLA SLC10A2 SLC10A3 SLC10A6 SLC12A7 SLC13A5 SLC14A1 SLC14A2 SLC15A1 SLC15A4 SLC16A11 SLC16A13 SLC18A2 SLC22A23 SLC25A11 SLC25A29 SLC25A35 SLC25A47 SLC2A4 SLC30A2 SLC30A8 SLC35B3 SLC35E2B SLC35F2 SLC35F3 SLC35G6 SLC37A2 SLC37A4 SLC38A10 SLC39A3 SLC43A2 SLC4A4 SLC52A1 SLC66A1 SLC66A2 SLC6A18 SLC6A19 SLC6A8 SLC9A1 SLK SLN SMAD2 SMAD4 SMAD7 SMARCAD1 SMC3 SMG6 SMIM1 SMIM13 SMIM14 SMIM21 SMIM9 SMNDC1 SMPDL3B SMR3A SMR3B SMTNL2 SMYD3 SMYD4 SNCA SNED1 SNRNP35 SNRNP40 SNRNP48 SNRPA1 SNTB1 SNX19 SOCS6 SORCS1 SORCS3 SORL1 SOWAHB SOX15 SOX5 SPA17 SPAG7 SPARCL1 SPATA19 SPATA22 SPDYE4 SPEM1 SPEM2 SPMAP2 SPMIP3 SPMIP5 SPNS2 SPNS3 SPOCD1 SPP1 SPPL2B SPRN SPRTN SQLE SRPK3 SRPRA SRR SRRM1 SRSF10 SRSF4 SSR1 SSR4 SSU72 ST14 ST3GAL1 ST3GAL4 ST7 ST8SIA3 ST8SIA5 STAP1 STAP2 STARD6 STATH STK11 STK24 STK25 STK32C STMN1 STN1 STPG1 STT3A STX12 STX2 STX8 SULT1B1 SULT1E1 SYCE1 SYCP2L SYF2 SYNC SYNE3 SYTL1 TACC2 TAF12 TAF2 TAF5L TAGLN TARBP1 TARS3 TAS1R1 TAS1R2 TAS1R3 TATDN1 TAX1BP3 TBC1D31 TBC1D7 TBCE TBCEL TBXA2R TCEA3 TCERG1L TCF3 TCF4 TCF7L2 TCL1A TCL1B TCTN2 TDRD1 TDRD9 TECPR2 TECTA TECTB TEDC1 TEKT1 TEKTIP1 TENT5B TEPSIN TERT TEX12 TEX22 TEX28 TEX30 TEX36 TEX46 TFAP2A TFB2M TG THAP3 THAP4 THAP6 THAP9 THEMIS2 THOP1 THY1 THYN1 TIAL1 TICAM1 TIGD2 TIMM13 TIMM21 TIMM22 TIMM8B TINAGL1 TIPE1 TIRAP TJP3 TKTL1 TLCD2 TLCD3A TLCD5 TLE2 TLE5 TLE6 TM2D3 TM4SF5 TM9SF2 TMCO4 TMED2 TMEM102 TMEM107 TMEM121 TMEM126B TMEM132B TMEM132C TMEM132D TMEM14B TMEM14C TMEM150C TMEM170B TMEM179 TMEM187 TMEM200B TMEM218 TMEM222 TMEM225 TMEM234 TMEM240 TMEM25 TMEM256 TMEM259 TMEM278 TMEM39B TMEM45B TMEM50A TMEM52 TMEM65 TMEM71 TMEM88 TMEM95 TMIGD2 TMLHE TMPRSS11A TMPRSS11B TMPRSS11D TMPRSS11E TMPRSS11F TMPRSS13 TMPRSS4 TMPRSS5 TMPRSS9 TMTC4 TMX3 TNFAIP2 TNFRSF11A TNFRSF11B TNFRSF14 TNFRSF18 TNFRSF25 TNFRSF4 TNFSF12 TNFSF13 TNK1 TOMM20 TP53 TP53AIP1 TP73 TPGS1 TPP2 TPRG1L TRAF3 TRAPPC1 TRAPPC4 TRARG1 TREH TREX2 TRIB1 TRIM29 TRIM58 TRIM63 TRIM67 TRMT61A TRNAU1AP TRNP1 TRPS1 TRPV1 TRPV3 TRUB1 TSHZ1 TSLIG1 TSNAX TSR1 TSSK3 TTC12 TTC13 TTC34 TTC36 TTLL10 TUBB2A TUBB2B TUBGCP2 TWIST2 TXLNA TXNDC17 TXNDC5 TXNL1 TXNL4A TYW2 UBA6 UBAC2 UBASH3B UBC UBE2F UBE2G1 UBE2J2 UBE4A UBL4A UBR4 UBXN10 UBXN11 UBXN6 UGDH UGT2A1 UGT2A2 UGT2A3 UGT2B10 UGT2B11 UGT2B15 UGT2B17 UGT2B28 UGT2B4 UGT2B7 UHRF1 ULK1 UPK2 UQCR11 URB2 UROS USO1 USP2 USP28 USP43 USP48 USP6 UTF1 UTP23 UTP3 VAMP2 VAX1 VBP1 VEGFA VENTX VMO1 VPS11 VPS26B VPS33A VPS37B VPS4B VPS53 VRK1 VSIG2 VTI1A VWA1 VWA2 VWA5A VWA5B1 WARS1 WASF2 WASHC5 WDFY3 WDR11 WDR18 WDR20 WDR25 WDR27 WDR64 WDR7 WDR81 WDTC1 WIZ WNT4 WRAP53 WRAP73 WRNIP1 WSCD1 WWOX XAF1 XKR8 XPNPEP1 XRCC3 YARS1 YBX2 YJU2 YTHDC1 YTHDF2 YWHAE YY1 ZBTB16 ZBTB18 ZBTB4 ZBTB40 ZBTB42 ZBTB44 ZBTB48 ZBTB7A ZBTB7C ZBTB8A ZBTB8B ZC3H12C ZCCHC17 ZCCHC2 ZCCHC8 ZDHHC18 ZDHHC6 ZFAT ZFP3 ZFP92 ZFR2 ZFYVE21 ZHX1 ZHX2 ZIC2 ZIC5 ZMYND15 ZNF10 ZNF124 ZNF140 ZNF185 ZNF202 ZNF232 ZNF236 ZNF26 ZNF268 ZNF275 ZNF407 ZNF436 ZNF496 ZNF511 ZNF516 ZNF532 ZNF554 ZNF555 ZNF556 ZNF57 ZNF572 ZNF593 ZNF594 ZNF605 ZNF664 ZNF669 ZNF670 ZNF672 ZNF683 ZNF692 ZNF695 ZNF77 ZNF839 ZNF84 ZNF891 ZP4 ZRANB1 ZW10 ZZEF1

Column: pcbi.1009224.s006.xlsx-THYM-Unnamed_5
Caption: Selected samples and features.(XLSX)  Click here for additional data file
Genes (1960): AAAS AATF ABCF2 ABHD18 ABI2 ABRACL ABRAXAS1 ABT1 ABTB1 ACAD11 ACAP1 ACAT2 ACBD5 ACP1 ACRV1 ACSF3 ACTB ACTG1 ACTL6A ACTR1A ACTR2 ACTR3 ADA ADAM22 ADAT3 ADCY9 ADD1 ADGRB2 ADGRF3 ADH5 ADO ADPRM ADSL AEBP1 AEBP2 AFF2 AFG1L AGAP2 AGAP5 AGO3 AGPAT4 AHI1 AIP AKIRIN2 ALDH2 ALDH5A1 ALG5 ALG6 ALKBH8 ALOX12 ALOX5AP ALYREF AMT ANAPC15 ANAPC16 ANAPC2 ANGPTL8 ANKHD1-EIF4EBP3 ANKIB1 ANKLE1 ANKRD11 ANKRD42 ANKRD46 ANKRD52 ANO8 ANP32A ANP32B ANXA11 AP1S2 AP4B1 AP4M1 AP5Z1 APBB1IP APC2 APIP APOM AQP11 AQP3 ARB2A ARHGAP11A ARHGAP15 ARHGAP19 ARHGAP39 ARHGAP45 ARHGAP9 ARHGDIB ARHGEF1 ARHGEF39 ARHGEF6 ARID1B ARID4A ARID4B ARL11 ARL13B ARL2BP ARL5C ARL6IP6 ARL8B ARMC6 ARPC1B ARPC3 ARPC5 ARPP21 ARRB2 ASB13 ASF1A ASF1B ASPM ASRGL1 ATAD2 ATAD2B ATAD5 ATE1 ATF2 ATF7IP ATF7IP2 ATG10 ATG4B ATG4C ATG4D ATN1 ATP1B3 ATP23 ATP2A3 ATP5F1B ATP5F1C ATP5MC3 ATP5MF ATP5MG ATP5MK ATP5PF ATP8B3 ATP9B ATRIP AURKA AURKB AVEN AXIN2 AZI2 B3GALT4 B9D2 BAG2 BAK1 BANF1 BAP1 BAX BAZ1A BAZ1B BBC3 BBS9 BCL11B BCL2L1 BCL2L12 BCL2L2 BCL6 BCL6B BCL7A BCL7B BCLAF1 BEX4 BID BIN3 BIRC5 BKGD BLM BLOC1S5 BOLA1 BORA BRCA2 BRD3 BSCL2 BTAF1 BTF3 BUB1 BUB3 BUD13 BYSL C10orf88 C11orf68 C11orf91 C11orf98 C12orf42 C12orf60 C12orf75 C16orf46 C16orf54 C16orf90 C17orf67 C18orf21 C18orf54 C19orf47 C1orf174 C21orf58 C2CD3 C2orf68 C2orf69 C3orf38 C4orf36 C4orf46 C6orf62 C8orf58 C8orf76 C8orf88 C9orf40 CABIN1 CACNB1 CALM2 CALM3 CAMK1D CAMK4 CAPN10 CARD19 CARF CARHSP1 CARMIL2 CARNMT1 CASD1 CASP3 CASP8 CASP8AP2 CBFA2T3 CBFB CBL CBX2 CBX3 CBX8 CCAR2 CCDC102A CCDC107 CCDC138 CCDC142 CCDC149 CCDC152 CCDC174 CCDC18 CCDC22 CCDC28A CCDC30 CCDC34 CCDC39 CCDC69 CCDC71L CCDC77 CCDC82 CCDC97 CCM2 CCNA2 CCNB1 CCNB2 CCND3 CCNDBP1 CCNF CCNG2 CCNI CCNK CCNT2 CCNY CCRL2 CCSER2 CCT2 CCT5 CCT7 CD1A CD1B CD1E CD2 CD200 CD247 CD28 CD2BP2 CD38 CD3D CD3E CD3G CD4 CD47 CD7 CD8B CD96 CD99 CDC20 CDC25A CDC25B CDC25C CDC26 CDC40 CDC42EP3 CDC45 CDC6 CDC73 CDCA2 CDCA3 CDCA5 CDCA7 CDCA8 CDCP2 CDK1 CDK13 CDK17 CDK19 CDK2 CDK5 CDK6 CDKN2C CDKN2D CDKN3 CDPF1 CDR2 CDT1 CENPA CENPC CENPE CENPF CENPH CENPI CENPK CENPL CENPM CENPN CENPO CENPS-CORT CENPW CEP112 CEP120 CEP135 CEP170 CEP295 CEP41 CEP55 CEP70 CEP78 CERK CERKL CFAP92 CFL1 CGGBP1 CHAC2 CHAF1A CHAF1B CHAMP1 CHCHD1 CHCHD3 CHD4 CHEK1 CHI3L2 CHIC2 CHMP1A CHMP2B CHMP4B CHORDC1 CHRNA3 CHRNB1 CHST11 CHST2 CHTOP CHURC1-FNTB CIAO2A CIAPIN1 CIB2 CIP2A CKAP2L CKS1B CKS2 CLASP1 CLIC6 CLIP4 CLP1 CLPTM1L CLYBL CMC2 CMPK1 CMTM7 CMTR2 CNIH2 CNOT10 CNOT11 CNOT2 CNOT4 CNOT6L CNPY3 CNPY4 CNTROB COG6 COMMD9 COMT COP1 COPS3 COPZ1 COQ10A COQ3 COQ8B CORO1A CPAP CPNE1 CPSF1 CPSF3 CRACR2A CREB1 CREBZF CRY1 CSGALNACT2 CSNK1A1 CSTF3 CTC1 CTCF CTDNEP1 CTDSP1 CTDSPL2 CTPS1 CTTN CUTC CWF19L1 CXXC1 CYB5D1 CYB5R4 CYFIP2 CYRIB DAP3 DAXX DBF4 DBF4B DBN1 DBNL DCAF1 DCAF15 DCAF17 DCLRE1B DCP2 DCTN3 DDA1 DDIAS DDX11 DDX20 DDX39A DDX3X DEDD2 DEF6 DEF8 DENND10 DENND1C DENND6A DEPDC1 DEPDC1B DEPDC5 DERA DET1 DGKA DGKD DGKE DGUOK DHPS DHX38 DIAPH3 DIDO1 DIS3L DIS3L2 DLG4 DLGAP5 DMAC1 DMC1 DMXL1 DNA2 DNAJB14 DNAJC14 DNAJC24 DNAJC27 DNAJC7 DNAJC9 DNMT1 DNMT3A DNMT3B DNTT DNTTIP1 DNTTIP2 DOCK10 DOCK11 DOCK2 DONSON DPF1 DPP4 DPP8 DPPA4 DPY30 DRAP1 DRG1 DSCC1 DTL DTNBP1 DTYMK DUS3L DUSP28 DUT DYNC1I2 DYRK1A E2F1 E2F2 E2F3 E2F4 E2F7 EBNA1BP2 ECHDC3 ECT2 EDC4 EDEM3 EED EEF1AKMT1 EEF1B2 EEF1D EEPD1 EFHB EFHC1 EHD2 EHMT1 EID2 EID2B EIF1 EIF3F EIF3H EIF3I EIF4G2 EIF5A EIPR1 ELF4 ELK4 ELOC ELOVL4 ELOVL5 ELP4 ELP6 EME1 EMSY ENDOG ENY2 EPC2 EPHB6 EPHX2 EPM2A EPS15 ERAP2 ERCC6L ERGIC1 ERH ESD ESPL1 ETAA1 EVC2 EVL EWSR1 EXO1 EXO5 EXOC2 EXOSC7 EXOSC8 EXOSC9 EZH1 EZH2 FAAP24 FAF1 FAM111A FAM111B FAM120B FAM161B FAM199X FAM216A FAM219B FAM32A FAM76B FAM8A1 FANCB FANCD2 FANCD2OS FANCG FANCI FAR2 FARS2 FBH1 FBLN5 FBXL14 FBXL18 FBXO11 FBXO25 FBXO38 FBXO4 FBXO41 FBXO43 FBXO5 FCHO1 FDX1 FEM1C FEN1 FERMT3 FGD3 FGFR1OP2 FIBP FKBP3 FLI1 FMNL1 FN3KRP FNBP1 FNBP4 FNDC11 FNIP2 FOXM1 FOXN1 FOXO4 FOXRED1 FRAT1 FSAF1 FSD1 FUZ FYN FZR1 G2E3 GAB2 GABPA GABPB1 GAL3ST4 GAPDH GAR1 GATA3 GBF1 GCDH GEMIN4 GET3 GFI1 GIMAP2 GINM1 GINS1 GINS2 GINS4 GJC1 GLRX5 GMEB2 GMIP GMNN GMPPB GNA11 GNA15 GNB1L GNE GNG2 GNG5 GNL3L GNPTAB GOLGA3 GON4L GON7 GOPC GORAB GPANK1 GPC2 GPN1 GPR19 GPR22 GPR45 GPSM3 GRAP2 GRIN1 GRK2 GRK5 GRK6 GRSF1 GSK3A GSTCD GTF2B GTF2E2 GTF2H2C GTF2H5 GTF2I GTF3A GTF3C5 GTF3C6 GTPBP2 GTSE1 H1-10 H2AC17 H2AX H2AZ1 H2AZ2 H2BC13 H2BC17 H3-3A HACE1 HADH HARBI1 HAUS1 HAUS5 HAUS6 HAUS8 HBP1 HBS1L HCFC1 HCLS1 HDAC1 HDAC2 HDAC3 HDAC7 HDGF HDGFL3 HEATR3 HEATR5B HECTD4 HELLS HENMT1 HERC4 HHIP HIPK4 HIRA HIRIP3 HIVEP3 HJURP HMG20A HMGB1 HMGB2 HMGB3 HMGN2 HMMR HNRNPA0 HNRNPA1 HNRNPA2B1 HNRNPAB HNRNPD HNRNPK HNRNPL HNRNPM HNRNPUL2 HOXA10 HOXA9 HPF1 HRK HS3ST3B1 HSD17B11 HSDL1 HSF5 HUS1 HYCC2 IAH1 IARS1 ICE2 IDH2 IDH3B IFNA21 IFNAR2 IFNW1 IFT25 IFT81 IGBP1 IKBIP IKBKE IKZF3 IL10RB IL11 IL17RE IL2RG IL9R ILF2 ILKAP IMMP1L IMMT ING1 ING3 ING4 ING5 INIP INPP5K INSIG2 INTS14 INTS15 INTS7 INTS9 IPPK IRAK1BP1 IRS1 ITFG2 ITGB1BP1 JAGN1 JAK1 JAKMIP2 JHY JPT1 JRKL KAT2B KATNA1 KATNB1 KCTD20 KDELR1 KDF1 KDM1A KDM2A KDM3A KDM4C KDM6A KHDRBS1 KIAA0232 KIAA1958 KIF11 KIF15 KIF18A KIF18B KIF20A KIF21B KIF22 KIF23 KIF2C KIF4A KIF4B KIF7 KIFC1 KIZ KLC2 KLF7 KLHDC8B KLHL20 KLHL28 KLHL7 KLLN KMT2B KMT2D KMT2E KMT5C KNL1 KNSTRN KPNA2 KPTN KRABD5 KRI1 KRIT1 KYAT3 LAIR1 LAMTOR5 LARP1 LASP1 LBR LCK LCT LDAH LDHB LDLRAD4 LEF1 LEMD2 LEPROTL1 LETM1 LETM2 LIG1 LIMD2 LIME1 LIN52 LMBR1L LMBRD2 LMNB1 LPXN LRCH1 LRFN1 LRIF1 LRR1 LRRC28 LRRC8D LSM10 LSM3 LSM4 LSM5 LTN1 LUC7L2 LYAR LYRM1 LYSET LZTFL1 LZTS2 M6PR MACROH2A1 MAD2L1 MAD2L2 MAF1 MAFG MAGEE1 MAGEF1 MAGOH MAGOHB MAL MAP1A MAP2K6 MAP3K7 MAP4K1 MAP7D1 MAPK3 MAPKAPK3 MAPRE1 MAPRE2 MARCKSL1 MARK2 MASTL MAT2A MATR3 MAZ MB21D2 MBD4 MCM10 MCM2 MCM3 MCM5 MCM6 MCM7 MCM8 MCM9 MCPH1 MCRS1 MCUB MDH2 ME2 MEA1 MED12 MED13L MED14 MED19 MED21 MED23 MED30 MED6 MELK MEP1B METAP1D METTL17 METTL23 MEX3B MEX3C MFNG MGAT2 MGAT4A MICB MICOS10-NBL1 MIEN1 MIER1 MIF4GD MINDY3 MIS12 MIS18A MIS18BP1 MKI67 MLH1 MLH3 MLLT11 MMS22L MND1 MNS1 MNT MOB2 MORF4L1 MOSMO MPC1 MPLKIP MPP1 MRGBP MRM3 MRPL16 MRPL22 MRPL30 MRPL34 MRPL47 MRPL48 MRPL57 MRPS11 MRPS6 MSH6 MSL2 MTA2 MTA3 MTF2 MTFR2 MTM1 MTMR14 MTRFR MTRR MUS81 MXD3 MYB MYBL2 MYD88 MYEF2 MYH9 MYL12B MYO18A MYO1A MYO1G MYPOP MYSM1 MZB1 NAA40 NAIF1 NANP NAP1L1 NAP1L4 NARF NASP NAT1 NBPF11 NBPF12 NBPF3 NCAPD2 NCAPG NCAPG2 NCAPH NCAPH2 NCKAP1L NDC80 NDUFA12 NDUFAF3 NDUFB3 NDUFB4 NDUFB6 NECAB1 NEIL1 NEIL3 NEK2 NEK4 NELFE NEMF NEMP2 NGLY1 NHEJ1 NHLRC3 NINL NIPBL NIPSNAP3A NKAPD1 NKD2 NKIRAS2 NMI NOL4L NOP10 NOP56 NOXO1 NPHP1 NPIPA5 NPIPB15 NPRL2 NR2C2 NRDE2 NREP NRROS NSD2 NSMCE2 NSMCE4A NSUN3 NT5M NUCB2 NUDCD2 NUF2 NUMB NUP155 NUP62 NUP85 NUP88 NUP93 NUS1 NUSAP1 NUTF2 NXF1 NXPE3 NXT1 OARD1 OCIAD2 ODF2 OIP5 OPN3 ORC1 ORC6 OSBPL5 OST4 OSTC OSTM1 OTUB1 OTUD7B OXNAD1 P2RY8 P3H1 PA2G4 PADI4 PAF1 PAFAH2 PAGR1 PAICS PAK2 PAN3 PANK4 PAPOLG PARD6A PARK7 PARL PARPBP PARVG PBDC1 PBK PCBP2 PCF11 PCGF1 PCGF5 PCIF1 PCLAF PCMT1 PCNA PCNX4 PDAP1 PDCD1 PDCD2 PDCL PDE1B PDE6D PDE6G PDE7A PDIK1L PDLIM2 PDRG1 PDSS1 PECR PELI2 PEX39 PFN1 PGBD1 PGM2L1 PHC1 PHETA1 PHF10 PHF13 PHF14 PHF19 PHF2 PHF5A PHF7 PHGDH PIAS4 PIF1 PIGX PIKFYVE PIMREG PIN1 PIP4P2 PITPNC1 PITPNM2 PKIG PKMYT1 PKN3 PKNOX1 PLA2G15 PLCL2 PLEK2 PLEKHA3 PLEKHG2 PLK1 PLK4 PLXND1 PNISR PNMA1 POC1A POGZ POLA2 POLD1 POLDIP3 POLE POLE2 POLE3 POLG POLH POLK POLL POLQ POLR1H POLR2D POLR2G POLR2M POLR3K POM121 POMGNT2 POMP PON2 POP4 POP5 POU4F3 PPIA PPIAL4G PPIL4 PPIP5K2 PPM1D PPM1G PPP1CA PPP1CC PPP1R10 PPP1R11 PPP1R12A PPP1R1C PPP1R35 PPP2CA PPP2R2D PPP2R3C PPP2R5D PPP4C PPP4R3B PPP6R1 PRC1 PRDX2 PREB PRIM1 PRIM2 PRKAA1 PRKAB1 PRKACB PRKCB PRKCQ PRKD2 PRMT2 PRMT6 PRMT9 PROB1 PROSER1 PRP4K PRPF19 PRPF38A PRPS1 PRPSAP2 PRR11 PRR12 PRRT4 PRSS27 PRTFDC1 PSIP1 PSMA1 PSMA4 PSMA5 PSMA6 PSMB10 PSMB2 PSMB4 PSMB8 PSMC3 PSMD6 PSMD7 PSMD8 PSME1 PSME3IP1 PSMG2 PSPC1 PSRC1 PTCRA PTDSS1 PTER PTMA PTP4A2 PTPN11 PTPN2 PTPN4 PTPN6 PTPN7 PTPRA PTRHD1 PTTG1 PUS7L PXDC1 PXMP2 QNG1 R3HCC1 R3HDM1 R3HDM4 RAB11B RAB11FIP5 RAB1B RAB28 RAB37 RAB39B RAB40AL RAB43 RAB5IF RAB8A RAB8B RAB9B RAC2 RACGAP1 RAD18 RAD21 RAD51 RAD51AP1 RAD51C RAD51D RAD54L RAD9A RAE1 RALBP1 RALGAPA1 RALY RANBP1 RAP1B RAP1GDS1 RAP2A RARA RASA1 RASAL3 RASGRP1 RASSF5 RAVER1 RB1CC1 RBAK RBBP7 RBCK1 RBL2 RBM14 RBM17 RBM22 RBM25 RBM3 RBM4B RBM8A RBMX RBX1 RCC1 RCE1 RCN1 RCSD1 RDM1 REC8 RECQL REPIN1 REST REXO5 RFC2 RFC3 RFC4 RFC5 RFTN1 RFX2 RFX3 RFXAP RGCC RGPD2 RGPD6 RGS10 RGS19 RHEBL1 RHNO1 RHOH RHOQ RICTOR RIF1 RIOK3 RIOX1 RIPK1 RIPOR1 RLN2 RMC1 RMI1 RMI2 RMND5A RNASEH2A RNASEH2B RNASEL RNF103 RNF103-CHMP3 RNF113A RNF135 RNF170 RNF2 RNF212 RNF220 RNF5 RNMT RNPEPL1 RO60 RORC RPA3 RPAIN RPE RPF1 RPF2 RPIA RPL10L RPL19 RPL4 RPL6 RPP30 RPS23 RPS25 RPS4Y1 RPS6 RPS6KB2 RPSA2 RRH RRM1 RRM2 RRP36 RSPH10B2 RTEL1 RTF1 RTL10 RTP5 RTRAF RUFY2 RUFY3 RUMY1 RUMY2 RUMY4 RUVBL1 RXRB SAAL1 SACM1L SAE1 SAFB SAMD1 SAMD13 SAMD4B SAMD8 SAP18 SAP30BP SAPCD2 SART1 SASH3 SAYSD1 SBK1 SCAF11 SCAF4 SCAF8 SCLT1 SCYL2 SDAD1 SDCBP SDHAF4 SDHB SDR39U1 SEC24C SEC31B SEC61B SEH1L SELPLG SEMA4D SENP7 SEPHS1 SERAC1 SERTAD2 SET SETD1B SF3B1 SF3B2 SF3B6 SFPQ SFR1 SFXN1 SGK3 SGO1 SGO2 SGSM3 SGTA SH2D1A SH2D3C SH3BP5L SH3GL3 SH3GLB1 SHARPIN SHCBP1 SHE SHKBP1 SHLD1 SHQ1 SIAH2 SIK3 SIKE1 SIRAL1 SIRT1 SIRT7 SIT1 SIVA1 SKA1 SKA2 SKA3 SKAP1 SKIC2 SKIC3 SKP1 SKP2 SLA2 SLAMF1 SLBP SLC10A7 SLC12A6 SLC16A10 SLC16A2 SLC23A1 SLC25A16 SLC25A20 SLC25A24 SLC25A40 SLC25A43 SLC25A46 SLC25A5 SLC25A51 SLC25A6 SLC29A1 SLC35D2 SLC35E3 SLC35G2 SLC36A4 SLC43A2 SLC4A2 SLC7A3 SLC7A6 SLC7A6OS SLC8B1 SLCO6A1 SLFN11 SLTM SMARCB1 SMARCC2 SMCR8 SMG6 SMIM20 SMIM24 SMIM26 SMO SMPD1 SMPD3 SMYD4 SMYD5 SNAPC2 SNAPC3 SNRK SNRNP40 SNRPA SNRPB SNRPB2 SNRPC SNRPD1 SNRPE SNRPF SNRPG SNX15 SNX19 SNX20 SNX9 SOCS4 SON SP3 SPA17 SPACA9 SPAST SPATA20 SPATA24 SPATA33 SPC24 SPC25 SPDL1 SPDYE1 SPINDOC SPN SPNS1 SPOP SPSB3 SPSB4 SPTLC1 SPTY2D1 SREK1 SRI SRP14 SRPK1 SRRM1 SRRT SRSF11 SRSF2 SRSF3 SRSF7 SS18L2 SSBP1 SSR2 SSRP1 ST3GAL5 STAM STAT5B STIL STK16 STK38 STMN1 STMP1 STN1 STOML2 STPG1 STRIP1 STRN STX10 SUCLG1 SUGP1 SUPT3H SUSD3 SUV39H1 SUV39H2 SUZ12 SVBP SWSAP1 SYCE2 TAB2 TACC3 TAF1 TAF11 TAF5 TANGO6 TAPT1 TASOR TATDN2 TBC1D10C TBC1D3L TBC1D9B TBPL1 TBXAS1 TCAIM TCF19 TCF3 TCF7 TCP1 TCP11L2 TDP1 TDRKH TEDC2 TEFM TEPSIN TERF2IP TESPA1 TFDP2 TFE3 TFIP11 THAP11 THNSL2 THOC5 THOC6 THOC7 THOP1 THYN1 TICRR TIGD3 TIMCC TIMELESS TIPE1 TIPE2 TIPRL TK1 TKT TLNRD1 TMED8 TMEM123 TMEM126A TMEM131L TMEM143 TMEM14B TMEM14C TMEM161B TMEM167A TMEM17 TMEM18 TMEM183A TMEM209 TMEM223 TMEM231 TMEM39B TMEM50A TMEM53 TMEM71 TMEM80 TMOD3 TMPO TMSB15A TMSB4X TMX3 TNFAIP8 TNKS2 TNPO2 TNRC6A TNRC6B TNRC6C TOE1 TOMM40 TOP1MT TOP2A TOP3A TOP3B TOP6BL TOPBP1 TOR2A TP53BP1 TP53RK TPGS2 TPM3 TPT1 TPX2 TRA2B TRAF3IP3 TRAF6 TRAIP TRAPPC1 TRAPPC10 TRAPPC14 TRAPPC2B TRAPPC8 TREML2 TRIM11 TRIM24 TRIM28 TRIM41 TRIM46 TRIM59 TRIM8 TRMT112 TRMT2A TRMT2B TROAP TRPT1 TRPV2 TRUB1 TSEN54 TSSK6 TSTD1 TSTD2 TTC19 TTC36 TTC7A TTC8 TTF1 TTI2 TTLL5 TUBA1A TUBA1B TUBB TUBGCP3 TUT4 TUT7 TWF2 TXN TXNDC17 TXNDC8 TYMS U2AF2 UBA6 UBASH3A UBB UBE2B UBE2C UBE2D2 UBE2J2 UBE2R2 UBE2S UBE2T UBE3C UBL5 UBLCP1 UBP1 UBQLN2 UBR5 UBR7 UBTF UBXN2B UCHL5 UCP2 UFL1 UGP2 UGT3A2 UHRF1 UMODL1 UNC119B UNC13D UNC5CL UPF3A UQCC4 UQCRFS1 UQCRH UROD USE1 USF2 USP19 USP33 USP39 USP4 USP42 USP47 USP7 USP8 UTP11 UTP3 VAMP4 VARS2 VAV1 VCPIP1 VCPKMT VHL VOPP1 VPS16 VPS26B VPS41 VPS51 VPS72 VPS8 VRK1 VRK3 VWA8 WAS WDHD1 WDR44 WDR5 WDR53 WDR55 WDR62 WDR76 WDR82 WDR88 WDSUB1 WWP2 XRCC1 XRCC4 XRCC6 XRRA1 YBX1 YDJC YEATS4 YIPF6 YIPF7 YPEL1 YTHDC1 YTHDC2 YTHDF3 YWHAH ZAP70 ZBTB11 ZBTB12 ZBTB14 ZBTB3 ZBTB34 ZBTB43 ZC3H11A ZC3H12B ZC3H4 ZC3H6 ZC3HC1 ZC4H2 ZCCHC3 ZDHHC15 ZDHHC17 ZDHHC20 ZDHHC21 ZDHHC8 ZFP28 ZFP3 ZFP30 ZFP41 ZFX ZFYVE1 ZFYVE9 ZGPAT ZHX1 ZIK1 ZKSCAN1 ZMAT2 ZMAT5 ZMYM1 ZMYM2 ZMYM5 ZNF101 ZNF134 ZNF142 ZNF155 ZNF169 ZNF17 ZNF181 ZNF211 ZNF225 ZNF23 ZNF230 ZNF234 ZNF235 ZNF236 ZNF254 ZNF257 ZNF273 ZNF274 ZNF28 ZNF281 ZNF284 ZNF292 ZNF304 ZNF326 ZNF333 ZNF334 ZNF337 ZNF347 ZNF367 ZNF382 ZNF384 ZNF394 ZNF396 ZNF407 ZNF41 ZNF410 ZNF418 ZNF431 ZNF44 ZNF443 ZNF451 ZNF468 ZNF48 ZNF502 ZNF510 ZNF514 ZNF518A ZNF519 ZNF543 ZNF548 ZNF549 ZNF551 ZNF555 ZNF556 ZNF566 ZNF567 ZNF569 ZNF575 ZNF586 ZNF587 ZNF592 ZNF611 ZNF621 ZNF623 ZNF624 ZNF653 ZNF654 ZNF66 ZNF668 ZNF672 ZNF675 ZNF680 ZNF69 ZNF691 ZNF704 ZNF71 ZNF711 ZNF713 ZNF721 ZNF726 ZNF736 ZNF737 ZNF763 ZNF787 ZNF8 ZNF800 ZNF827 ZNF845 ZNF85 ZNF850 ZNRF1 ZP1 ZRANB1 ZRANB3 ZSCAN18 ZSCAN2 ZSCAN29 ZSCAN30 ZSCAN32 ZSWIM8 ZW10 ZWILCH ZWINT ZXDA ZZEF1
